Gene lists read by software from the paper's tables and supplementary files (Rummagene). Names were converted to human gene symbols, whatever the organism studied; row order is not kept.

Genes (13): SP7, MAP1LC3B, NLRP3, ACTB, IL6, COL1A1, TNF, PRKN, RUNX2, ALPL, PINK1, RELA, SQSTM1
Column: 12951_2025_3907_MOESM1_ESM.docx-0-Gene

Paper: PMC12706975
